Source: Rummagene, which extracts columns of genes from supplementary tables. Genes are given as human symbols even where the study used another organism, and not in the table's order.

Genes (37): HIGD2A, EGLN1, NOS1, EGLN3, HYOU1, EGLN2, CREB1, DDIT4, CASP9, HIF3A, BNIP3, HIGD1B, TP53, CA9, VHL, EPO, SLC2A1, ARNT, HIF1AN, EPAS1, HIGD1C, HIF1A, CTNNB1, IL6, SETD2, VEGFA, P4HTM, CASP3, HIGD1A, EP300, COL1A1, TNF, PDK1, MTOR, CITED2, HILPDA, HIGD2B
Column: CMC-33-15-2951_SD1.pdf-0-Hypoxia_related_genes

Genes (37): ZNF408, IL10, MAPK3, ZFP36, MDM2, HP1BP3, SOD2, TSPAN12, LOXL2, TEK, RHOA, FLCN, NAA10, WDR83, PRKAA1, LDHA, PPARG, MAPK8, CCN2, ENO1, ELOB, BECN1, TWIST1, CYB5A, ADA, ADAM17, PRKAA2, FZD4, SPP1, PKM, IGFBP1, BHLHE40, ARNT2, PLK3, ERO1A, ENO2, CDH1
Column: CMC-33-15-2951_SD1.pdf-0-Unnamed_0

Genes (37): IGF2, VIM, FURIN, ERBB2, MET, FOS, ANG, HSPA5, STC1, EIF2S1, ATR, ACE2, BCL2L1, HSP90B1, HMOX2, APLN, GAPDH, VCAM1, VEGFD, WTIP, KDM3A, PLAU, PARP1, PIK3CA, BAD, BIRC5, RELA, PDK3, AQP1, NDNF, RGS5, S100B, CCND1, SNRPB, ING4, PLOD2, MAP2K1
Column: CMC-33-15-2951_SD1.pdf-0-Unnamed_1

Genes (37): SLC46A1, NBEAL2, RANGAP1, RBM45, CPSF6, DEPDC1B, RRM2, ITGAE, AHSA1, CHAF1B, LSM4, BCS1L, RRAS, NUP107, TSPAN8, TIGD5, DKK1, CATSPER1, HDAC4, BIRC7, MCM6, PHLDA2, NAE1, DNAAF10, CA12, FTSJ3, TAP2, P4HA2, TBC1D7, RUVBL1, GYS1, TCHP, FHL3, ARV1, MRPL24, RCN2, PPFIA4
Column: CMC-33-15-2951_SD1.pdf-0-Unnamed_2

Genes (37): RPUSD1, MTG1, ZNF114, PKP4, TARBP1, DCK, CENPM, ADCK2, EPDR1, PA2G4, SETMAR, DHX9, NXT2, DDX41, HLA-G, ASNS, HMBS, ACLY, HSPH1, FOXD1, MELK, MAD2L1, CAD, PSME3, BUB1B, ZNF416, DLGAP5, NUAK1, PRICKLE4, MSH2, FERMT1, CDCA2, TAF4, MCM7, DNAJC9, EXOSC2, PFAS
Column: CMC-33-15-2951_SD1.pdf-0-Unnamed_3

Genes (37): CHCHD3, EXOSC8, ANAPC4, GINS3, CDC25C, NDC80, HABP4, SLC25A19, CSTF2, SQLE, PRIM1, FANCI, NCAPD2, CHRNA5, POLA2, NFXL1, NUP42, INTS3, PHF19, UBL4A, PRR11, CEP55, FASN, RDH13, POLR2L, STX10, DNAJB11, CENPA, CRYBB2, FOXRED2, NUP85, AURKB, HMMR, CDC123, ZSCAN16, CDK5, TOP2A
Column: CMC-33-15-2951_SD1.pdf-0-Unnamed_4

Genes (40): EGFR, CREBBP, LEP, FLT1, KDR, IL1B, NOS2, ADM, RORA, TH, CXCR4, MAPK1, REST, MGARP, ANGPT2, MMP9, NDRG1, CAMK4, HIPK2, CXCL8, FAM162A, NOS3, LRP5, ANGPTL4, MYC, MMP2, JUN, BDNF, PTGS2, VEGFC, AKT1, PGF, TGFB1, HSP90AA1, TIGAR, CYB5R3, RWDD3, BCL2, CUL2, EDN1
Column: CMC-33-15-2951_SD1.pdf-1-HMOX1

Genes (40): F3, PGK1, MIF, CYCS, VEGFB, CAT, NOL3, ALB, SIRT2, DICER1, USP28, ABCB1, SNAI1, NGB, BNIP3L, SLC2A3, ICAM1, CDKN1A, CHRDL1, IFNG, LOX, SLC16A1, PLAUR, DPP4, HSPA4, NOX4, IGFBP3, CKB, LIMD1, TFRC, AR, ZEB1, PDGFB, HGF, ESR1, RAC1, ANGPT1, SIAH1, ETS1, NDN
Column: CMC-33-15-2951_SD1.pdf-1-AHR

Genes (40): SEC61G, CDKN1B, NRP1, TUBB6, TUBA1A, TIMP1, MRPS17, KIF20A, TUBA1C, TPI1, TERT, MAP7D1, MANF, AK4, CHCHD2, GPI, PSRC1, YKT6, CDKN3, PNP, ESRP1, MUC1, CCL5, EIF4E, PFKP, GDF15, ACOT7, TRIB3, P4HA1, MRPL15, NPPA, CTSV, MRPL13, MCTS1, KIF4A, PGAM1, LRRC42, SHCBP1, MRGBP, UTP11
Column: CMC-33-15-2951_SD1.pdf-1-PLEKHN1

Genes (40): KIF23, XPO1, PLAC8, MCRS1, XRCC3, TTK, PRC1, SKP2, GNPDA1, WDR12, HELLS, SLC38A6, ZNF232, ZMYM1, DCTPP1, PUSL1, MED10, DHDH, NUP37, TYMS, SLC2A14, NEDD8, CENPB, MCM3, SNRPF, POLR3K, CENPE, NME1, CDT1, CKS2, RRP7A, CENPF, HNRNPA3, SKA1, RBM15B, POLQ, ACYP1, DARS2, MRPS23, UHRF1
Column: CMC-33-15-2951_SD1.pdf-1-LRP8

Genes (40): DUS1L, PDSS1, USP1, TPX2, CHAF1A, TYSND1, TFCP2, METTL13, CHEK1, GINS2, ABCC4, FKBP14, SLC7A6, SPAG4, ESCO2, NCOA5, NUF2, SLC6A8, NEK2, ZNF518A, MCM4, ZNF512B, DONSON, ZWILCH, BANF1, PITX1, ATRIP, HSPB1, SDF2L1, TUFT1, GTF3C2, ACTR5, ALKBH2, KAT2A, NEIL3, LYAR, ITGA5, CDC25A, CDCA4, POP1
Column: CMC-33-15-2951_SD1.pdf-1-NHP2

Genes (40): NOL11, TROAP, PAQR4, E2F2, RCOR2, PNCK, RACGAP1, CACYBP, CCNA2, ALG6, HSPA1B, COPS6, ARID3B, WDR54, RRS1, STXBP5, CDK6, HSPA14, IRX3, BLTP2, SLC5A6, CENPK, BLM, NUP62, CDCA3, CSE1L, FAM13A, STRBP, POLE2, KIF2C, TIPIN, NUP155, DTL, SAAL1, TSEN2, MRTO4, RPIA, SPC25, GALR2, PPIH
Column: CMC-33-15-2951_SD1.pdf-1-HCFC1

Genes (36): XDH, CXCL12, SESN2, SDHB, BAX, NOTCH1, HK2, EPOR, SFTPC, STAT3, SRC, CRP, NFKB1, NFE2L2, INS, SOD1, ELOC, ACE, PIK3CG, CCL2, EGR1, PTEN, THBS1, PSMA7, SP1, SERPINE1, ALKBH5, ENG, PFKFB4, NDP, IGF1, FGF2, FUNDC1, TLR4, MAPK14, SIRT1
Column: CMC-33-15-2951_SD1.pdf-2-SIAH2

Genes (36): SENP1, KCNB1, AJUBA, HDAC1, CD36, MB, SLC8A1, SLC1A3, ADIPOQ, RBPJ, SART1, HMGB1, TYMP, OPRD1, SERPINF1, RBX1, FN1, UBC, ATM, NFKBIA, EIF4EBP1, UBE2D1, TGFB3, KLHL20, SMAD3, ADORA2B, MMP14, HLA-DRB1, BSG, PPARA, ATF4, TXN, DDIT3, USP19, FOXO3, MBP
Column: CMC-33-15-2951_SD1.pdf-2-CDH5

Genes (36): ANLN, TIMELESS, SPIN4, DNMT1, LRP11, ATP5MC1, HSPA1A, CIP2A, HASPIN, CDC20, TNFRSF21, PPP1R3E, MCM5, RFX5, DYNLT2B, PRR7, CDCA7, FANCB, CORO1C, MAD2L2, ANKRD37, GNB1L, CSRP2, GINS4, WDR4, G6PD, RHOQ, PHF21A, FOXM1, PCSK9, BRI3BP, RFC4, TMEM201, FAM111A, POLR1G, CCT5
Column: CMC-33-15-2951_SD1.pdf-2-SLC25A32

Genes (36): TSEN54, CDC7, PHF14, FLVCR1, CCDC14, DOLK, CENPO, UBE2T, METTL3, MANEAL, A4GALT, NOP56, RFC3, APOO, MCM2, ECT2, SOX18, SLC22A5, COL7A1, TTL, FANCG, NCKIPSD, CASP2, H2BC21, RFWD3, RUMY4, DUT, ZNF165, CHST10, POLG2, RRP15, NQO1, STXBP6, RRM1, CKLF, SACK1D
Column: CMC-33-15-2951_SD1.pdf-2-PALLD

Genes (36): DTNA, FBXO5, EME1, YEATS2, SAC3D1, RAN, GADD45B, CKAP2, SNRPD1, NCAPG, FIBCD1, RCC2, FSCN2, USP39, AURKA, HNRNPA1, DNAJB6, CHST3, PIR, LBR, ZNF142, PLK1, PBK, MT1X, CDCA8, TMEM45B, CA5B, FAM111B, FEN1, ZNF503, NUP188, SMTN, TOR3A, PIK3IP1, SLBP, SLC7A11
Column: CMC-33-15-2951_SD1.pdf-2-FDPS

Genes (35): SKA2, REXO4, ZNF30, DEPDC1, WFS1, PSPH, TUSC2, KIF20B, MRPL52, ASPM, CCNB1, GMNN, UCN2, DSCC1, EXO1, CCN5, CCNO, CCNF, ANGEL2, TTC13, TACC3, AKR1B10, MIIP, ILF3, PLIN2, FN3KRP, CCDC138, ZMYND19, SNRPC, TTF2, PFDN6, CENPI, DCLRE1B, TLE6, ABHD12
Column: CMC-33-15-2951_SD1.pdf-2-PCNA

Genes (13): CXCL10, HMGB1, EIF2AK2, IFNA1, EIF2AK4, IFNA2, ANXA1, EIF2AK1, EIF2AK3, EIF2A, CALR, HGF, FPR1
Column: CMC-33-15-2951_SD1.pdf-3-ICD_Related_Genes

Genes (12): TLR4, IFNAR1, PANX1, LRP1, TLR3, IFNW1, P2RY2, MET, IFNAR2, P2RX7, IFNB1, IFNE
Column: CMC-33-15-2951_SD1.pdf-3-ICP_Related_Genes

Genes (12): CD200R1, CD28, BTLA, CD27, CD200, CD274, ADORA2A, CD276, CD40, CD244, BTNL2, CD160
Column: CMC-33-15-2951_SD1.pdf-3-Unnamed_0

Genes (12): IDO1, CD70, ICOS, HAVCR2, CD48, CD80, CD40LG, CD44, CTLA4, CD86, HHLA2, ICOSLG
Column: CMC-33-15-2951_SD1.pdf-3-Unnamed_1

Genes (11): TNFRSF14, LAG3, KIR3DL1, PDCD1LG2, PDCD1, IDO2, NRP1, LGALS9, TIGIT, LAIR1, TMIGD2
Column: CMC-33-15-2951_SD1.pdf-3-Unnamed_2

Genes (11): TNFRSF25, TNFSF4, TNFSF14, TNFSF15, TNFSF18, VTCN1, TNFRSF18, TNFRSF4, TNFSF9, TNFRSF9, TNFRSF8
Column: CMC-33-15-2951_SD1.pdf-3-Unnamed_3

Genes (19): BAX, CITED2, BCL2, BCL2L1, CKLF, CDH5, CCL5, ENG, EDN1, CCL2, ACE, EIF4EBP1, CSRP2, DPP4, CXCL12, CCND1, EPAS1, ANGPT2, CXCR4
Column: CMC-33-15-2951_SD1.pdf-4-MEyellow

Genes (19): RGS5, NOL3, PIK3CG, SDF2L1, PLAU, MT1X, NOS3, PPARG, NOX4, PGF, PIK3IP1, NRP1, RRAS, NBEAL2, PRR7, PDGFB, NFKB1, PHLDA2, PALLD
Column: CMC-33-15-2951_SD1.pdf-4-MEturquoise

Genes (19): CDCA4, AURKB, CDCA3, CDCA7, CCNB1, BRI3BP, AURKA, CCNF, CCNA2, CDC20, BLM, BUB1B, ACYP1, CDC25A, ACOT7, CDKN3, BIRC5, CDC25C, CDCA8
Column: CMC-33-15-2951_SD1.pdf-4-Unnamed_0

Genes (19): FEN1, GINS2, GINS3, RUMY4, FOXM1, DSCC1, EXO1, FANCI, DEPDC1B, FDPS, DTL, SACK1D, EME1, GINS4, EXOSC2, EXOSC8, CTSV, DUT, E2F2
Column: CMC-33-15-2951_SD1.pdf-4-Unnamed_1

Genes (19): MAP2K1, MCM2, MRPL13, MCM7, NCAPG, NUP188, NUP85, MAD2L2, NEK2, NCAPD2, PA2G4, MAD2L1, MCM5, NCKIPSD, MCM3, NUP37, MRTO4, NEIL3, MCRS1
Column: CMC-33-15-2951_SD1.pdf-4-Unnamed_2

Genes (19): RAN, SNRPD1, SPC25, PSRC1, RANGAP1, REXO4, RFC3, TIMELESS, RACGAP1, SKA1, TMEM201, RFWD3, TIPIN, RRP7A, PRC1, TACC3, SMAD3, SAC3D1, SNRPF
Column: CMC-33-15-2951_SD1.pdf-4-Unnamed_3

Genes (13): MBP, FLT1, HIF1A, IL1B, MIF, FZD4, MMP9, ICAM1, ETS1, KDR, IL10, HLA-DRB1, HMOX1
Column: CMC-33-15-2951_SD1.pdf-5-EPDR1

Genes (12): ZEB1, SRC, ZFP36, TYMP, TNF, TSPAN12, TAP2, WFS1, SOX18, SPP1, TLR4, TEK
Column: CMC-33-15-2951_SD1.pdf-5-SLC38A6

Genes (8): COPS6, CHRNA5, CKS2, CENPA, CHCHD3, CSE1L, CENPM, CENPO
Column: CMC-33-15-2951_SD1.pdf-5-CDT1

Genes (8): GTF3C2, HNRNPA1, LRRC42, HMBS, KIF23, KIF2C, KIF20A, HDAC1
Column: CMC-33-15-2951_SD1.pdf-5-GMNN

Genes (8): PFAS, PCNA, POLA2, POLQ, PKP4, PHF19, PLK1, PPIH
Column: CMC-33-15-2951_SD1.pdf-5-PAQR4

Genes (8): TUBA1C, TYMS, UBE2T, TSEN54, ZWILCH, ZMYND19, XRCC3, TROAP
Column: CMC-33-15-2951_SD1.pdf-5-TPX2

Paper: PMC13555841
